Paper: PMC12225614
Source: Rummagene, which extracts columns of genes from supplementary tables. Genes are given as human symbols even where the study used another organism, and not in the table's order.

Column: v1.xml-Table_2-NK_receptor
Genes (8): CCR1 CCR2 CCR5 CX3CR1 CXCR1 CXCR2 CXCR3 CXCR4

Column: v1.xml-Table_2-Chemokine
Genes (11): CCL2 CCL3 CCL5 CX3CL1 CXCL1 CXCL10 CXCL12 CXCL2 CXCL3 CXCL5 CXCL8
